Paper: PMC6936147
Gene lists read by software from the paper's tables and supplementary files (Rummagene). Names were converted to human gene symbols, whatever the organism studied; row order is not kept.

Column: 12920_2019_Article_619.nxml--Genes
Caption: the keywords, the stronger associations between them. In this study, Tables 1, 2 and **3**  Co-citer analysis of top 30 breast cancer driver genes identified by our methodTP53PIK3CAMAP 3 K1GATA3CDH1ERBB2UBCNCOR1ASH1LPIK3R1EP300DYNC1H1HUWE1PTENMAP 3 K13NF1TTNTPP2UFL1BRCA1BACH2JAK2ERBB3ERBB4MAP 2 K4CTCFPRKCBSASH1TAF1SPTA1
Genes (27): ASH1L, BACH2, BRCA1, CDH1, CTCF, DYNC1H1, EP300, ERBB2, ERBB3, ERBB4, GATA3, HUWE1, JAK2, NCOR1, NF1, PIK3CA, PIK3R1, PRKCB, PTEN, SASH1, SPTA1, TAF1, TP53, TPP2, TTN, UBC, UFL1
